Paper: PMC8044481
Gene lists read by software from the paper's tables and supplementary files (Rummagene). Names were converted to human gene symbols, whatever the organism studied; row order is not kept.

Column: tlcr-10-03-1221.nxml--Proteins
Caption: versus high were compared between the SCC and the non-SCC groups using tissue microarray (**Table 2**)  Expression of proteins involved in necroptosis and DNA damage response according to histologyRIPK3MLKLPELI1p53BRCA1H2AXATMChk2ERCC1
Genes (7): BRCA1, ERCC1, H2AX, RIPK3, MLKL, PELI1, ATM
